Paper: PMC6811563
Source: Rummagene, which extracts columns of genes from supplementary tables. Genes are given as human symbols even where the study used another organism, and not in the table's order.

Column: 41598_2019_Article_49247.nxml--Gene; 41598_2019_Article_49247.nxml--Gene_ID
Caption: all years. The initial search visualized 123 articles. After applying the inclusion criteria (Fig. **4**)  List of candidate reference genes used in the studyGAPDHACTBHPRT1TBPB2MPPIA18SrRNAHMBSGUSBPGK1RPLP0PGM1
Genes (11): PGM1 B2M GUSB PGK1 ACTB GAPDH RPLP0 TBP HPRT1 HMBS PPIA
